Paper: PMC8844187 (part 5 of 5)
Source: Rummagene, which extracts columns of genes from supplementary tables. Genes are given as human symbols even where the study used another organism, and not in the table's order.

Column: Table_1.xlsx-Sheet2-Unnamed_0
Caption: The original contributions presented in the study are included in the article/ **Supplementary Material**  Click here for additional data file
Genes (2448): H2BC26, TMEM132B, MB, KLHL13, CAV2, TMPRSS4, CORO1C, CCDC158, LRRTM1, SLC10A4, ACE, LYPD6B, FOSL1, SPINT3, ARK2C, RASAL1, RND3, ZFPM2, GALR1, CRISP1, JAKMIP2, MMP10, NEFM, SLC26A6, KCTD14, MEGF10, FOXA2, WFDC12, HSPB6, MYBL2, SLC25A45, POPDC1, MARVELD1, PDE5A, MR1, ASPHD1, B3GAT1, SNX31, HOXD11, TULP1, SFRP4, CYP2J2, ELAVL2, ARHGAP24, FMO2, PCSK6, SLFN13, CHRM2, STXBP5L, CYSLTR2, MACC1, C4A, MTMR11, ACTG2, SCNN1A, ANGPTL3, TMEM132C, EFHC2, NLGN1, CCDC88A, CSTA, MTARC1, PALM2AKAP2, CPLX1, GAS6, SH3BGRL, BEND5, PCDH7, MRAP2, PLBD1, WNT9B, TRIM29, FUT6, SNAI2, C11orf87, TAF7L, SLCO4C1, VTCN1, BAIAP2L2, TMIE, ZNF154, TRIM2, RGS11, SLC15A1, RNASE7, EYA1, H4C5, ADGRL3, KRT2, COL2A1, RNF128, CCN5, BAIAP3, ELFN2, MYO1G, ZNF660, PEG10, TEAD1, GCNT1, CNR1, EVC2, VSIG2, SACK1B, EPCIP, ZBTB7C, PRELID2, PLAC9, NEURL1B, ZYG11A, RGS9, DLK1, CPNE7, SLC16A7, KLRF1, RBM20, GRIA3, CACNA1D, NRXN1, CSF3, ESRP2, TBX10, ZDHHC11, RAP1GAP, CLMB, NTF4, CA3, RPL36A, PDILT, FOXD1, DOCK3, CHST6, H2AC17, CRYAB, STUM, GJB5, CCDC78, KCNAB1, NPY, LDB3, BDNF, KLHL17, STEAP1, ZNF208, MYOM1, SLC2A5, KCNMA1, LSAMP, APBA2, MKI67, ZNF711, ST8SIA1, ISL1, WNT3A, SCGB3A1, PAQR6, TM7SF2, KIF20A, HPDL, KCTD8, GSTM3, EVPLL, P2RX1, PPM1E, LAYN, SIM2, TMEM229A, GALNTL6, RIMS4, SYNE4, SLC45A2, CDKL1, ISL2, OR52R1, ITGB6, ALDH1L2, SIK1, ATP1B2, NCAPG, DSG3, MYOZ3, PIP5K1B, E2F5, SCRG1, SLC16A5, AJAP1, YJEFN3, HCN4, COL10A1, TG, BCAN, HHIPL2, KLHL30, SP6, GRIN3A, KLHL35, UGT3A1, CCDC110, TM4SF19, EDA2R, AKAP12, CXCL1, CHTF18, ADPRHL1, CPED1, ATP2B4, FOXI2, CCNA2, P2RY12, C1QL1, DUS1L, KCNJ16, ETV3, ITGB1BP2, CALML3, TTK, SLC16A4, ZEB1, LOC391322, SHISAL1, TUBB2A, TPX2, WIF1, CHST15, ARSJ, CNTNAP2, ZNF257, UGT1A3, ACTN2, ROPN1B, NEFH, RASD2, PAPPA, BUB1B, TMLHE, SMTN, THSD7B, GPR173, SLC22A10, GNG13, PLXNB3, KLF8, MARCKSL1, HAS2, NECAB1, ST6GALNAC4, LRRN3, CERS3, NCCRP1, NEFL, L3MBTL4, LRRTM3, SERINC4, RPE65, OR51E1, MBOAT2, RGN, NAV2, FUT2, ZBTB8B, ZDHHC15, CYP3A7, CACNA2D3, RAB40AL, DUSP2, RND2, RIMS3, FAM110C, FOSB, IL33, DST, H3C10, CENPA, KCNMB1, ITIH5, ARHGAP23, HTR2A, HOXB5, ERG, POU2AF3, CATSPERB, HOXC4, RHCG, FBXO40, RBP4, GGT6, STK32C, SMPX, EDAR, SERPINA5, DUSP4, CGB7, PPEF1, PIK3R1, ZNF560, GALNT5, PCDHB8, CIDEC, KCNA2, TRPC4, YPEL1, ADGRB2, ZNF185, KCNJ13, ZNF488, NAGS, IL1RN, LTF, ENTPD5, TIMP4, FOXS1, SH3RF1, GABRP, OR7C1, PLA2G2A, PIK3C2G, TRHDE, HSD17B3, PNMA1, CALD1, LCA5, LCN6, SLC18A2, TMEM200C, PCDHAC2, VAV3, IRX4, PLCE1, DNAAF3, S100A8, SIX2, RASGRF2, ABCC6, FOXD4, ZNF883, CAV1, KRT7, CCDC183, AQP10, VGF, ENTPD3, CRABP2, CAND2, REL, SPMIP4, TRPC6, ATOH1, STOM, GLOD5, DIRAS3, LY75, FAM124A, PMEPA1, HSH2D, DUSP15, CNTNAP4, FLNA, MGAM, SLCO1A2, PLEKHG3, P2RY2, SRMS, FOXI1, PRG4, FEV, PBK, ALAD, DMRT2, RIPOR2, SERPINA4, DLL3, CXCL9, TRIM61, NDNF, FHL5, TRIM49D2, PRDM16, TUBB3, PENK, DCC, PKD1L2, EVX1, EDIL3, NTN1, DKK3, ID2, GPM6B, CYTL1, IQSEC3, GPR87, HAO1, PCDHB9, ACSF2, CHST9, HOXB3, CDC42EP3, PRDM5, ADCY8, EZH2, SLC10A5, TMEM139, TNNT3, INSC, TTC36, PLA2G7, CAMK4, ELF4, B3GALT2, CHI3L1, DGKG, SPMIP5, MUC6, FER, IRAK3, GPR160, SAPCD2, UGT2B7, LYVE1, SSTR2, KY, ABCG2, PLD1, DIXDC1, TRERF1, GLDN, SKA3, PRICKLE1, SEMA6D, LY6K, LRP1B, CRIP3, HAS3, KLF5, REPS2, TMED7, OR2B6, HHATL, GBP1, ZNF483, SLC35D4, NKX6-1, MASP1, CLXN, NACC2, NEGR1, GJB1, PRIMA1, LRP4, TRIB3, RASGRF1, ARHGEF26, ZNF516, PRKCB, SPDYA, TRIM6, HEPACAM, ALDH1A2, STEAP4, GALNT7, FABP5, CHRNA5, MESP1, PAK5, C16orf89, ASPH, SMR3B, RAB11FIP2, CES5A, NLRP12, KCNIP3, SLC13A3, LGALS7, GJA1, GLIS3, MYOF, PRR7, PLIN4, ACKR3, LHFPL1, COX7A1, SLC24A4, RNASE12, MAPK8IP2, PADI3, THBS4, TNNI3K, PCDHB2, LGR5, MPP2, ACOT11, C5orf34, HOXA7, LGALS3, LINGO2, SCUBE3, SNX7, CALN1, MYL1, CASQ2, ATAD3C, SLC24A5, TNFRSF18, MFAP5, BNC2, TDRD1, PPM1L, SMTNL2, ZNF727, SHCBP1, EPB41L3, LIPG, FGF10, HECTD2, GPX3, RBFOX1, GPX7, PCDHGA10, DENND2C, KIF5A, LCN1, IGF2, GSTM5, ULK3, LRRC26, SPART, B3GNT9, S100A6, BMP2, MCC, TAGLN, SVOPL, SLC38A4, MFSD2A, LMOD1, DBNDD1, BGN, MYL9, NELL2, C1QTNF1, CEP85L, PYGM, PRAC2, NFATC2, CD177, PRR16, FAM181B, FAM222A, GSDMA, CATSPERQ, DCHS2, SSPN, ENPP6, GPRC6A, CTSE, S1PR5, PRELP, ANO1, ALDH1A3, ASB2, GLIS1, IFI27L2, EDN3, SHC2, MRGPRF, FAM167A, PNMA8B, MMRN1, KITLG, TNMD, RUNX1T1, CAP2, CLDN8, RHOB, LUZP2, ANTXR1, TMSB15A, ALDH3A1, PLCL1, TRPM5, HSPA4L, TOX3, P2RY11, KCNF1, HMMR, ELAPOR1, UCN, TMEM178A, ARMH4, SCPEP1, CAMK1D, FAM178B, TROAP, CA12, IL11, YBX2, CYP26B1, NKX3-1, ELL3, MOV10L1, GABRA3, PHYHD1, DPP6, SLC5A8, RARG, CHRNA2, SCN2B, H3C4, SYT9, CLEC9A, ANO5, ZP1, CHST11, PDE4A, AKAP19, ADGRD2, CPEB1, TRIM22, GDPD1, C19orf18, SLC4A11, GDF1, MATN4, KIF26B, UGT2B4, NICOL1, BRINP2, MANEAL, PDLIM5, SGCG, CLEC3A, EMILIN3, DPYS, KIFC1, NRAP, ZIC2, DOK7, DYTN, GDF10, COL13A1, LRCH2, TCAP, BCAM, MAP1B, ACACB, ISG15, NAV3, S100B, ETV5, STRC, EFEMP2, IL6ST, NUDT8, LRFN5, SERP2, C6, IL17RE, RAG1, ADH1B, PCDH18, GLT1D1, EFNA5, SEMG1, PROM1, SLC14A1, SOX10, FOXF1, SLC6A17, SERPINA11, COL27A1, PIPOX, MYH7, BICDL1, ALB, RXRG, CDCA8, POU2F3, ITGB3, BHMT2, TRPM3, SLC8A2, PCDHGB1, PAQR7, BUB1, ANXA2, PKIB, ZCCHC12, NPW, SYT10, SFRP5, ABCD2, PRKG2, ABCG4, GTSE1, PRSS8, COPZ2, CDK1, GDF15, APOC1, F2RL2, FZD7, FRMD6, TMEM52, HS3ST4, TBX5, PCP4, CIMAP1D, CDH2, QRICH2, ASPM, COL23A1, NTRK1, HACD1, CSPG5, SOX5, FOXB2, PDZRN4, CRB1, TES, NPIPB3, SKIDA1, MSH5, PTGS1, RIMKLA, PDE2A, FHL1, FILIP1, ASIC3, CYP2D7, SEMG2, MYH3, CPXM1, CDH22, NYAP1, ANP32E, APOF, EFNB3, PDE3A, GYPE, DDIT4L, CPLX3, SPOCK3, ZNF486, KCNB2, SH3GL3, SAXO5, BICD1, FLRT3, TLCD3B, SAMD12, PTTG1, HOXB8, GALNT13, KLB, DNASE1L2, PCARE, INSRR, PEG3, EVX2, SPEG, PRAC1, NOX4, CST4, PALM3, CAMK2B, CENPU, SPMIP6, ATP2A1, PODXL2, SEMA3E, TLCD1, ASS1, IL36R, HAPLN2, GPLD1, PABPC4L, SPON1, CDH18, DLX2, CDK18, LINGO3, PAQR5, RTP1, SERPINF2, BNIPL, TRIB1, CFAP65, SLC5A7, GPR156, TMT1A, NR4A3, PREX2, SCARA3, TSACC, PLAAT5, KBTBD12, CEP126, HOXD13, CA2, P3H3, POU2F2, VSNL1, ATP12A, SERPINB1, KCNJ1, EVA1A, KANK2, MXRA7, NHSL2, RTL5, LEFTY1, TRPM2, DZIP1, CRACR2B, SORBS1, ESPL1, CCDC85A, FABP7, MTCL3, PRSS16, ANGPT1, HRH2, BMP5, TRO, POU3F1, CXCR2, VSTM4, SLC35F4, PLS3, EPHA8, ARHGEF25, AGMAT, IRF7, PPP1R1A, DOK4, LRIG1, PCDHA1, HPN, RPRML, LPAR1, ADGRG2, GPR161, ADORA2B, GPAT2, TMTC4, PRPH, TEDC2, DMC1, TMEM106A, RNF180, NOL4, TNNC1, ANKRD2, FAM111B, VEPH1, DNER, TMEM35A, PRSS21, HMGCLL1, HCN2, ONECUT2, OR13A1, PCDH20, NETO2, ZNF676, PDE3B, MMP16, RHEX, SYCE1L, MAK, P2RX5, HES6, CDH19, TFPI2, ERCC6L, ANGPTL1, CDH23, LIX1, FOXM1, DNAJB4, KCNT2, GSTM2, MAEL, GCNT4, FHIT, UPK1B, TMEM213, CEL, CDC45, CECR2, SOX7, LRRC17, FXYD1, RELL2, UGT3A2, CENPF, F10, TACR2, COL17A1, STARD8, THPO, SALL1, CLDN19, FERMT1, TTR, ENO2, RAB40A, RGS7BP, GNG11, NAT2, HS3ST3A1, SELE, PAK3, SCARA5, PNMA2, CARD6, ACOX2, POLN, MYL3, DPYSL3, PALLD, DES, KCNB1, KRT24, POLQ, ITGAX, CDT1, CERS4, KRTAP5-1, LPCAT2, SLC2A9, CRTAC1, CRISP2, DBNDD2, ADRB1, WNT2, VILL, CXCL17, COL19A1, CITED1, NOS1, SRCIN1, TGFBR3, MBNL2, KRT14, STK32A, FZD8, POMC, SPMIP8, PIWIL2, RSPO3, TRPV3, APOBEC3D, USP2, MEIS2, FGFRL1, INPP1, SGK1, ARC, GPX8, IL20, SV2B, SNAP25, SLC47A1, ZNF750, GCNT3, DMBT1, SLC28A3, DRD2, LONRF3, GRIN2A, FAT2, DNAH14, NYNRIN, P2RX6, RERG, ANGPTL4, PGCKA1, APOBEC2, CRHBP, ZIC5, PPARGC1A, ASPN, ABCC8, CFC1B, ZBTB20, TRH, FAXDC2, DISP3, PDE6B, PABPC1L, IL18R1, UCHL1, ITGBL1, SLC2A4, SLCO3A1, MME, LAMA3, NCAPH, CMTM5, ISM2, VWCE, NEK5, MPC2, HSPB8, KRT20, ZNF157, LRRC7, DLK2, NAALAD2, GEM, GPM6A, ADGRD1, LRRC2, PCDH11X, ITPRIPL1, ZNF114, ATRNL1, B3GNT8, LRFN1, FGF7, CEACAM6, ANK2, NCMAP, ACP7, OAT, GPR37L1, PCDH9, SLC27A2, COMP, H1-4, CDKN3, KLK3, LGI3, FAM107A, GATA5, DEPDC1B, PKMYT1, HLA-DMB, RUMY2, LRRC43, ADIRF, MYOCD, ACSM1, A1BG, LAMB3, PTPN14, MYOT, MTMR8, BOP1, ITPRID1, KRT16, MAL, SBSPON, KIAA1614, ATP1B1, LARGE1, GSTM1, HSPB7, E2F2, BCHE, COLEC12, ZNF536, CCNB2, CYP27C1, EPHA2, AHR, PLAG1, SLC23A3, IER3, EGFL6, PLEKHH2, CSPG4, BMERB1, TSPAN18, GSTA2, BRSK2, SLCO1B3-SLCO1B7, XKR4, CENPN, FAM162B, ACTC1, SULT2A1, GLDC, MIOX, CLCNKB, ALDH2, SMPDL3B, WDR72, FCER1A, VWA5A, PRR22, JAM3, LY6G6D, SRRM4, TGM5, MUC15, LIPC, PLAU, LGALS3BP, AKR1C2, RHBDL3, ALOX15, ETS2, CHST2, HOXB4, CYP4F22, ANKRD35, CFD, CLIC3, CTTNBP2, EDDM3A, TPM2, GRXCR1, APOE, LGALS4, MYL2, ANO7, FBN2, UBE2QL1, ERBB4, SERPINB11, ANXA13, DUOXA2, FOXE1, SLC7A11, QPRT, HAPLN4, B4GALNT4, ARMC3, KRT19, KCNE3, SPTBN2, ATP6V1G3, KCNJ5, HJURP, TMEM169, ERN2, CD200, RABEP2, HBB, VAX2, PLP1, ADAMTSL3, GDF7, ADAM33, HSF4, RBPMS, SLC7A4, CYP11A1, NUF2, ANKRD34B, CDKL2, OCA2, TSPAN1, AMOT, INKA2, AMACR, HOXB2, LGR6, EPHB1, RUMY4, CHAD, MYH11, CPB1, ZSCAN4, CELF2, KIRREL3, H4C16, GDF5, OR7A5, TMEFF2, ZMYND10, PLA2G2D, ADAMTSL4, ITLN1, KCNH5, KLK14, TNFRSF10D, FHOD3, GRPR, APLN, CST2, KIF25, ABCC4, CCND2, SCGB1A1, PLA2G4A, CLIC6, NKX2-2, SLITRK6, TTLL6, PRDM8, TMEM132A, DNAJC15, B3GNT3, MUC21, LGALS7B, KIT, CPT1B, STK26, TSHZ2, TMC5, NCS1, SLC4A4, SCGB2A1, FOXQ1, CCDC80, CD36, SV2A, SPAG5, ROBO2, CAPNS2, FBXL22, PRRG4, ULBP1, DENND2B, C19orf33, PTGES, FREM2, CLDN16, AGR3, MAOB, FRMD3, PKP3, OTX1, KRT15, TACC1, KIRREL1, INPP5D, RAB19, ZGLP1, MSI1, RAB3B, FBXO30, NETO1, PGM5, ACTA2, SLC9A4, AOX1, GFRA2, HEPN1, DUOX1, SLCO1B3, HOXC5, AQP9, TCEAL7, HSD11B1, P2RX7, AVPI1, MIA2, PHLDA1, PRDM11, STK33, NHLH2, BDKRB2, NEK2, CAPN8, INSYN2A, FCGBP, C1orf116, JAZF1, CXCR1, FST, SGCB, RPGRIP1, AQP5, TPRN, ETNK2, ANXA9, FOS, C14orf39, MSLN, EDNRB, AMT, EFHD1, SNPH, STX19, ACER1, LEPROT, SOX14, GIPC2, NPAS4, TRPC1, TINAGL1, DLGAP5, HSD17B13, RBMS3, ENTREP2, AHNAK2, DSC3, NEURL3, CCDC40, CAPN6, C22orf23, CLDN1, SLC1A6, KIF18B, PRAME, MYO3A, NEIL3, GAL3ST3, S100A14, NRG2, DSG4, SLC25A22, NRK, PROK1, KANK1, SACK1C, EHD2, TMEM184A, SLIT1, CDKN2A, UHRF1, SPINK2, PLD5, ELAVL3, SLC39A2, SLC8A1, LHX6, CD207, SRPX, SLN, PTH1R, TNIK, H3C14, FLRT2, PRTFDC1, ITGA2, HIF3A, ADAM23, ATCAY, ATP13A4, AJUBA, CCBE1, PADI2, CHRFAM7A, NKD1, PNCK, DEPDC7, XK, PAGE4, KRT23, ESPNL, ZFR2, SVIL, NOX1, NEXN, CDH16, CLDN2, MMP11, KIF15, ITGB8, HTR1E, EID3, MUC2, MAMDC2, STAC2, ADCY5, SERTAD4, ABCC3, HBA1, FBP2, ISYNA1, SLC25A10, METTL24, SLC22A2, PHYHIP, CDIN1, NGFR, SLPI, C14orf132, CES1, CDKL5, MAG, TCN2, TTC22, HOXB6, CAMK2N2, AVPR1A, ATG9B, DUOX2, TMEM100, H2BC12, CLSTN2, LPP, ATP6V1B1, SIX1, TNFRSF10C, CDK5R1, ZNF695, MCM10, CNTFR, MET, IGSF1, PNMT, NACAD, INSYN2B, HPCAL4, INMT, FBXL8, UPK1A, BCL11A, CTF1, SOX30, MDFIC, TSLP, CCDC83, PI16, DEFB132, DGLUCY, PGF, PCSK2, KRT4, ROCK2, KIF14, STARD4, GMDS, PPP1R14B, LHFPL4, CCDC69, RHOF, UBE2C, CLEC18B, TTC28, GJB3, MEX3A, CHRNA7, MICU3, PIEZO2, RNF175, HOMER2, ASXL3, CEND1, HSPB3, PIP, GNAO1, SCNN1D, RAD54L, CDCA3, ZEB2, MYLK, ZNF30, TENM2, TLR2, LRRC4, TMEM200B, EPOP, NKAPL, LIMS3, MPZ, KCNJ3, FASN, RAPGEFL1, GABRD, SAPCD1, ROR2, SYNE3, EFNB1, ACSL6, ITGA3, PCDHGB7, PCLAF, EN2, CBS, PCDHGA9, ADAMTS15, PDGFC, MROH7, CCL18, ANKRD45, ZP3, KLK4, SLC33A2, APOB, SDC1, CLEC18A, INSM1, TNS1, FZD10, FOXN4, WFIKKN2, MRPL41, PRODH, PNPLA7, GNAZ, NUP210, SFTPA2, USH1G, ODAM, NTM, RAB9B, PSCA, ASPA, LRGUK, PGAP1, EDNRA, ANO4, RBP1, CSRP1, PDGFD, CCDC154, DLX1, PDPN, TMEM40, ATP8A2, CDC25C, PLLP, IL36RN, CENPM, GPC2, PTRHD1, PTGER3, RASL12, BEND4, CACNA2D1, KIAA0408, DNASE2B, SLC19A1, TRIM58, CAVIN1, KCNN2, FABP3, JPH4, PRC1, TRPC3, ZFP57, TMPRSS11A, RADX, PDE1C, CXCL10, TMEM47, GJA3, ACP4, COLEC10, NCAM1, GPRASP1, CKMT2, ITGA9, SEC31B, TMEM108, TSHZ3, ZNF697, GATM, ITGA5, PLSCR4, MUC4, DNASE1, PDLIM1, C10orf95, PITPNM3, GATA3, PLPP3, CFAP221, ISX, ASB12, RTN1, PRICKLE2, CHD5, C7, SPTLC3, EBF2, CCDC89, RAC3, REEP2, HS3ST6, FOLH1, ITGA1, BCL2, KCNH8, KRT222, CAV3, CAMKK2, ADAMTS18, MMP26, FBXO27, RRM2, CGREF1, TRDN, ITGB4, CCDC169, EDDM3B, LDAH, SULT4A1, ASCL2, DRC11, NDRG2, TRIM36, RASL10B, ATP1A4, AFAP1L2, ABO, SLITRK2, KCNJ8, PTGIS, LRRC3B, CACNB4, ALDH3B2, C2CD4C, KIAA1210, CAMK1G, PKHD1L1, CFAP300, TCEAL2, PLA2G4D, CREB3L4, SLITRK3, CBX2, CASKIN1, H4C8, TPRG1, CA4, SYNM, PHF21B, PHYHIPL, COCH, FFAR2, GPR15LG, SULT1E1, CABS1, MYOZ1, INAVA, GPR62, LY6D, GCK, KCNC2, CCNI2, IGDCC4, CLIP3, CCN6, CAMK2A, PAPPA2, HSPB2, DNAAF9, DDIT4, OLFML2A, GLYATL1, HPSE2, SDS, SRL, ACE2, PRSS12, ADRA2B, RNF182, PYCR1, PTPRT, SLC13A2, MS4A8, B4GALNT1, CFL2, TFCP2L1, PLA2G3, KCNH3, CYP4F2, SCRN1, PLEKHA2, CTNND2, HACD4, CLIC4, TBX1, RSPH14, IL33R, CCL11, STON1-GTF2A1L, VGLL1, CPA6, SCUBE2, GFRA3, BMPER, WFDC2, LMO3, NKX2-1, SYCE1, HAPLN1, ACTA1, PABPC1L2B, SYNPO2, EPHA10, H4C11, ATF3, VWA7, GAS1, RPL39, LPA, ROBO1, PLK1, NOG, MAT1A, MELK, ARHGAP20, DKK1, SPINK5, RNFT2, C3orf70, CLEC3B, RGS22, WFDC1, TARP, ZNF454, CD40, PTP4A3, TGFB3, ZNF692, SPARCL1, LRAT, NIPAL4, EPCAM, NDP, DCAF12L2, CNRIP1, GLI3, TCF7L1, GALNT6, AFF2, PCDHGA12, DAB1, GPR85, TRAF3IP2, CDC14C, DDO, RBPMS2, SST, MGAT4C, MAGEE2, PGAP4, TNFSF12-TNFSF13, RARB, SHOX2, SLC40A1, SMAD9, PDLIM7, WNT16, PPTC7, MAMSTR, THRSP, KLK12, DAPP1, KCNG1, PITX2, SNCG, HOXD12, MXD3, SLC51A, FAM163A, SLC45A3, PCDHA2, NUDT10, MSRB3, ADRA1A, SCN5A, OVCH2, STIL, SLC16A12, PATE1, FCGR3B, UNC5C, TP53INP1, GRAMD1B, ACSS3, FBXO17, TFF3, ANXA8L1, B3GNT6, JPH2, KCNU1, KLK2, CTU1, HCAR2, ZMAT3, ITPR1, ROPN1, DIAPH3, NXPE4, TRAF4, GGCT, PTGDS, WNT10A, CLCA2, QSOX1, NRG1, LDHB, APOBEC3G, KCNQ5, MATK, MMP9, TSPAN19, NNT, HAAO, SLC26A3, SLC38A5, CERK, SLC35F3, PRPH2, KLHL33, SLIT3, SLC35F1, TRIP6, EFS, PHGR1, CIBAR1, OR51E2, PARM1, NRXN3, COL21A1, SLC6A2, CCDC178, ROR1, HOXC13, KCNQ4, ZNHIT2, GALNT9, SOHLH2, ANXA8, SLFN12, CKM, GPRC5B, ITLN2, CCK, SPINK1, SSTR1, SLIT2, PEAK1, KCNK10, EMP3, SPC24, TGM4, GABRB3, TMEM158, VCL, KIF4A, EPHA5, RNF112, SOX15, PCP4L1, NTF3, ADCYAP1R1, TENT5B, KCNK12, TGM1, VANGL2, SLC26A1, KRT13, PAX8, TIMP3, FERMT2, TOP2A, CBLC, CHST3, PDIA2, LURAP1, SLC43A1, FADS1, AURKB, TMEM37, FCRLB, WDR97, CDC20, KIF2C, CRISP3, ST6GALNAC2, SORCS1, KCNJ15, RAB34, CHP2, OGN, TPM1, MPO, SHISA9, CMYA5, MEIS1, ANXA6, UBXN10, P2RX2, ADRA1D, SGCE, SGO1, NID1, SERPINF1, ID1, ANO6, SLC34A2, CLDN3, CA14, FHL2, ADRA1B, BMP7, ZNF423, AK5, ANXA1, H2AC25, CRYBA2, DMKN, LMX1B, KRT6A, SMS, CELSR3, IL1R2, PLCD3, KCNH2, FGL1, GRHL3, EPHX3, PATE4, H4C4, NDRG4, SP5, INSYN1, EXO1, FLNC, RPL22L1, ACSBG1, VSTM2L, C2orf72, MYRIP, CCDC68, CDH8, UNC5B, KLHL14, LRRK2, AMH, ATP1A2, PYGL, RBFOX3, MAB21L1, MBNL3, FAT3, CCNJL, HEPH, CPA1, GPR75, SPMAP2, CREBRF, PNMA8A, ADD3, ID4, SAMD14, DLX3, H2AC18, RGS13, DNAJB5, CHRNA4, GPR149, INKA1, PCSK9, SYT8, WNT6, GFRA1, GSC, CHIT1, CA11, KRT5, SLC25A27, GPR37, GOLM1, TRIP13, WNT7A, TSPAN11, CFTR, TWIST2, SAMD5, HOXD10, ARSF, ZFP36L1, NUSAP1, CYP4F3, SKA1, DMD, MCOLN2, RAB3D, HLF, CLVS2, PMP22, C14orf180, NRP2, MRO, CCKBR, C12orf75, FGFR2, KRT9, PPP1R1C, TP63, AQP4, TSPAN2, FRRS1, LIMS2, KIFC2, APCDD1L, MCF2, MOB3B, SPON2, AOC3, AMPH, KSR1, PATE3, ARHGAP22, GJB4, CLMP, ATP6V0A4, CCL21, KCNS1, CHRDL1, CARMIL2, DAPL1, SLC7A14, CELF5, ARHGDIG, GPR39, DIO1, LIPE, SYT7, MAP1A, ARHGEF19, KCNH4, DCSTAMP, ZNF98, CYP27A1, RASL11B, LFNG, SCN4A, ARHGEF28, ASF1B, SLC6A11, KCTD17, NPR2, PPP1R3C, F7, PAX1, PTCHD1, PIMREG, HAGHL, FAM221A, DAAM2, DAZ1, RIPK3, L1CAM, LRRC56, SERPINB5, TNN, IRAG2, FEZ1, IP6K3, REEP1, KLK15, PRSS35, FUT3, AKR1B1, GCOM1, KNDC1, CYP2W1, HTR1B, CYP4B1, NMUR1, PLA1A, CXCL14, HPD, CDC42EP4, GRIA2, TK1, ARMCX1, MGARP, RRAS, NTN4, TNS4, PTGS2, DCST2, KCNS2, ZSCAN20, SLC52A1, TRPM8, HS3ST5, DCN, PAEP, PRUNE2, AMIGO2, ADGRV1, CLDN11, FILIP1L, G0S2, PDK4, VIT, SPOCK1, DNAH5, RAB38, FAT4, MECOM, MYOZ2, CPNE5, COL4A6, PLP2, CYP3A5, SERPINB3, TMEM114, PSD2, CDH17, SCN11A, MYH2, BEX1, WNT2B, SPDEF, POU2AF1, HAND2, ANKRD53, HSPB1, NKX2-3, NPFFR2, FMN2, PON3, ITPKA, CASP1, HOGA1, KLHL5, IRAG1, F12, CCDC8, GSTA1, SLC22A3, CCDC3, BARX1, SEMA5A, APOC2, CXCL6, SCUBE1, ARL10, MAP3K20, TRPM4, CASQ1, TRPV4, SPATA6, BIRC5, REC8, ADAM2, PCYT1B, RBM38, GPRIN1, UGT8, SMARCD3, ELOVL2, CSRNP3, PIP5KL1, RCAN2, ST6GAL2, GABRQ, CDHR1, BDH2, SEMA3D, CDO1, ARL4D, NLRP8, SIM1, FXYD6, CEP55, STAC, UHMK1, MAMLD1, COL9A2, ABHD6, GPD1, SCN7A, FRMD7, RNF152, ADAM21, HOXB13, NLGN3, SLMAP, MGAT5B, ADGRG6, CDCA5, ITGA8, OLFML1, IRX2, PPARGC1B, KATNAL1, UNC5A, DEFB1, CBLN4, RHPN1, HUNK, FRRS1L, H2AC8, ID3, LCN2, ADGRB3, CXCL13, SAMD10, HCAR3, TMEM145, ARFGEF3, SMOC1, ITM2A, DYNC1I1, CNN1, CLU, LENG9, PLXNA4, SOWAHA, TENT5A, OPCML, PPP1R12B, HOXC6, TDRD6, CACHD1, FBXO2, MYH6, TMEM154, CRABP1, FADS2, FOXA1, FGF2, SRD5A2, PLCL2, TMEM253, DSC2, SPATA18, SPC25, IVL, VAT1L, CELSR2, KCNE5, CABP4, PABPC1L2A, CD38, BNC1, RTN4RL2, CLCA4, PRKCA, CIART, CYP19A1, SCNN1G, HES4, IGFN1, RSPO2, HFE, WDR62, TSPAN7, DPYD, TGFB1I1, POPDC2, SGCA, TGM3, CPAMD8, RAB26, IL22RA1, DTNA, GNAL, NSG1, WSCD2, SCNN1B, NHS, PCDH11Y, DNASE1L3, PMP2, TTBK1, PGR, GPX2, CLIP4, PLEKHN1, NTRK2, TUBA4A, KRT6C, RASSF5, MCAM, TAFA2, PTPRZ1, CD300LG, SORCS2, ACSL4, MYBPC1, MATN2, ADGRA2, GBP6, CNTN1, SEMA3A, TWIST1, MAML2, KCP, NKAIN1, SOX8, HIPK3, TBC1D3H, SLC15A2, SEC23A, PBX1, SPRR3, PCDH10, EFEMP1, CAVIN2, MYORG, BIK, NAALADL1, GRIK5, PLAC8L1, EYA4, KCNH1, SOSTDC1, PRDM12, FAP, SCD5, TBC1D3G, LEPR, DCAF12L1, KLHL4, TAFA1, ADAM28, CAPG, ASTN1, TBX4, NPPC, POF1B, POPDC3, DRD1, CRYBG2, APOBEC3F, EME2, CHGB, PLXNC1, NALF1, GAD1, TNNC2, MAST4, ZNF655, WFDC5, COL9A1, GSTM4, S100A16, FGFBP1, SH3BGR, PLN, HR, OLFM4, ATOH8, CARTPT, SNX22, RNF157, TLR3, PDE7B, STOX2, RARRES1, NT5E, NTRK3, TBC1D1, USP44, PTPRQ, ATOH7, NR3C1, CCDC181, RPRM, XG, FAM90A1, SACK1A, CFH, CYP4F12, KCNK3, GJD3, ADM2, BATF, SYNDIG1, SOX2, DPT, MPZL2, ADRB3, GHRHR, DACT3, ATP10B, ICA1, PAQR8, CORO2B, GAL, CHDH, APOBEC3C, ATP6V0D2, DLG4, KCNG3, SLC46A2, ELMOD1, SLC12A8, POU5F1B, FOXL2, SBK1, ME1, SRARP, F5, KRT17, ECRG4, MCCC2, OXER1, SLC1A3, RAET1E, FBXL2, CTHRC1, PPP2R2B, WIPF3, FOLR1, FOXP2, S100A2, AQP2, DSCAML1, VGLL3, XKR5, GSTP1, CCNT1, TRIM9, PPP1R14C, SCHIP1, KCNQ3, CNTN2, ABCC9, CCDC60, CYSRT1, DDR2, IGF2BP2, ADAM22, RAB17, CXCL11, TMEM45B, HECW1, TP53AIP1, EMX2, PLPP7, LCN15, ILDR2, POU3F3, GJC1, CPNE6, ADAMTS5, HPX, WWTR1, DUOXA1, CTLA4, PRSS1, ZNF804A, PRKG1, RGS10, THSD4, MNX1, DNAH8, SLC24A3, FABP4, MLC1, ARHGEF38, KANK4, SDK1, IQGAP3, SPINK13, TERT, METTL21C, DUSP19, ADRA2A, SH3PXD2B, CYP24A1

Column: Table_1.xlsx-Sheet2-gene
Caption: The original contributions presented in the study are included in the article/ **Supplementary Material**  Click here for additional data file
Genes (37): IGSF1, TDRD1, KCNJ15, CPNE6, FOXI1, SEMG2, HOXC6, ONECUT2, MCF2, DLX2, ACTC1, CLCA2, GAL, SERPINA5, COL10A1, MYH6, PIK3C2G, OR51E2, AQP2, HOXC4, SLIT1, ZIC2, CA14, AMACR, ACSM1, SLC39A2, DLX1, SIM2, FOXD1, GPX2, RPE65, NKX2-3, ZIC5, PADI3, KRT13, SEMG1, SLC45A2

Column: Table_3.xlsx-GeneCards-coronavirus_disease-2-Gene_Symbol
Caption: Click here for additional data file
Genes (665): IFITM3, UBAP2L, WASHC4, SEPSECS, ATP5PO, TBC1D15, ERGIC1, RBMXL3, PPIG, CSNK2A2, PLEKHF2, VPS11, PTCD3, TFB1M, STUB1, UBTF, EXOSC5, STOM, IDE, TIMM10, TK1, NUP54, COQ8B, SLC27A2, ZC3H15, UPF1, USP54, DCAKD, TRMT2A, PVR, COG4, SERPINH1, COLGALT1, RPL36, TMEM43, CCR1, OS9, LDLR, REEP5, FAF2, PRDX4, AP3B1, PRF1, ADAM9, ATP6AP1, ALG5, HLA-C, NAT14, RAB18, PCMT1, MAT2B, PALS1, PDE4DIP, IMMT, TRIP6, CSNK2B, SDF2, FBXL12, QSOX2, ACE, MRPS5, NUP85, FXR1, GOLGA3, NRP1, PRIM2, DNAJC7, TBC1D9, CANX, HTT, MTARC1, CEP135, TANK, HS2ST1, ACLY, PUM3, DPP4, TOM1, FBLN5, CHD3, CXCR6, RAB2A, HLA-B, VPS39, GOLGA2, CEP131, RAB5C, TIMELESS, GLYR1, IRF7, MCUB, ATP2A3, GORASP1, MACROH2A2, COMT, RARS2, VDAC1, SRPRA, P2RX7, GFER, BRD2, RBM28, FKBP10, TES, USP13, ACSL3, XPO1, MOV10L1, DIS3, MRPS27, ATP5PD, GRPEL1, EXOSC3, ZYX, POFUT1, GDF15, MIPOL1, UBE2J1, FKBP15, EMC1, TSLIG3A, RTN4, MRPS25, RNF40, PABPC4, SIGMAR1, ETFA, COX5A, ELOB, TLE3, MIA3, ABO, ARMCX3, PHB1, AKAP9, BLM, HGH1, CRTC3, RIPK1, SNIP1, GPT, PGK2, AP2A2, RAD23A, GIGYF2, CSE1L, ZNF503, PLOD1, AKAP8L, IFNG, CASP8, LARP1, IMPDH2, TBK1, RNF20, CXCL10, RANBP6, PTX3, TARS2, TBKBP1, CSF2, IL4, TBC1D1, MTCH2, PLG, TOP1, NUP98, CTSL, BRD4, TMEM131, NTNG1, POLA1, TLE5, IL17RA, PLEKHA5, IDH3B, SLC1A5, XCR1, NUP58, RAP1GDS1, HDAC2, CLIP1, F2, ALDOB, DCAF7, CHPF, INS, ABCF1, S100A8, TOMM70, GALNT2, AGPS, OAS1, EGFR, HEATR3, IFIH1, GNG5, NKRF, NPPB, AASS, AARS1, HNRNPA3, SLU7, CKB, PCM1, SRP72, PCSK6, HSPA5, ATF4, POGLUT3, EXOC6, ERLIN2, PDIA4, SLC30A7, POLR1B, MPHOSPH10, ATP1B1, EDC4, THTPA, MGAT2, SIL1, CLCC1, STIM1, REEP6, SUN2, LOX, TIMM8B, IL10, KPNA2, TRIM59, CD209, AP2M1, CPD, FAM162A, TRAF2, REN, ALG11, CCDC186, RAB7A, IL18, CYB5B, EXOC7, XPO4, ITPR2, PPIL3, ATP5F1C, ACADM, GSPT2, ZC3H18, PRKCSH, RUFY1, RABEP1, NEFL, GCC1, SELL, HNRNPDL, INTS4, SMN1, IL10RB, TTYH2, POGLUT2, PUSL1, HMOX2, TOR1A, SAAL1, BICD1, AKAP8, NGDN, NDUFS1, CAND1, COX4I1, PTPRD, DDX60, MTHFD1, OSGEP, GTF2F2, TLR4, AVP, SRP54, GALK1, PSMD8, EZH2, FCGR3A, SLC30A9, CDK5RAP2, FYCO1, GNB1, BTAF1, CTCF, UCHL5, ZNF318, LMNB1, ELOA, CARM1, URB2, GOLGA5, MOGS, SLC25A21, SERPING1, ALB, PELO, CXCL8, TIMM10B, TYSND1, MMP12, TUBGCP3, RIGI, CRKL, JAK2, LARP7, CST3, PSMC4, UBAP2, CD8A, MYCBP2, DNAJB5, IL6, HSPA4, GCN1, DNAJC19, ACE2, DNMT1, ANKHD1, POR, ATR, RCHY1, NSD2, NKTR, COPB1, FANCI, DNAJB4, HYOU1, EXOC4, MKRN2, TPR, ERLEC1, MID2, ZC3HAV1, PKP2, EIF4E2, SELENOS, CLIP4, CEP68, RUFY3, EDEM3, IFNB1, TBL2, S100A9, ANO6, ZFR, RNF41, SIKE1, TMPRSS2, PMPCA, ARFGEF2, G3BP2, JAK1, TIMM9, FXR2, TLR7, SCARB1, MAN1A1, ATE1, SPCS2, FAM120A, ERP44, TRMT1, TXNDC5, P4HB, SLC6A20, AFG2B, NEK9, JAKMIP1, SLC44A2, IFNAR2, AGTR2, DCTN2, NDST1, POLD1, CAVIN1, AATF, EIF2S2, SH3GL3, HAVCR2, TUBGCP2, REXO4, PRKACA, VDAC3, LUZP1, HERC1, BECN1, CRP, TXLNA, TNFSF14, CDK4, ARL6IP6, MAVS, ERC1, CCDC86, DNAJC11, MTHFR, COX5B, ATP6V1A, SRP19, CISD3, PRIM1, FOXRED2, HNRNPUL2, PIBF1, LARP4B, MRPS2, TIMM29, IFNL3, MIB1, FUCA2, RAB14, RAE1, GOT1, TLR3, BZW2, PLOD2, GRIPAP1, KIF5B, RAB8A, GC, GOLGB1, UTP20, NLRP3, SOD3, CWC27, CLEC4M, ARF6, IL17A, GPX1, MMP3, NUP155, IGF2BP2, IFNA1, TNF, FKBP7, CHPF2, ELOC, CEP43, TAF2, SLC6A19, GCC2, ITGB1, NMD3, CCDC22, UGT8, NUP62, UGGT1, CEP350, ADAM17, NDEL1, FOXK1, SMOC1, RNH1, FBN1, NUP210, ALDH7A1, TRAF3, HLA-A, ATP5PB, COL6A1, NPTX1, PMPCB, DDX10, SBNO1, AAR2, RAB1A, ZC3H7A, NINL, ELAVL1, INHBE, PDZD11, PPP2R2C, ZDHHC5, ASCC3, DCAF1, TOR1AIP1, PCYT1B, RDX, CEP112, BCKDK, ERO1B, LMAN2, CEP250, SUMF2, CCL5, PHB2, CCL2, SERPINB6, TGFBI, IFNL1, HSBP1, F3, EIF4H, MYO18A, LAG3, PROCR, NIN, SNX5, RALA, XPC, HBA1, IL7, STC2, HS6ST3, IPO11, TTC17, SURF4, PLD3, NCF2, NEU1, NXF1, ADAMTS13, AGER, FURIN, RHOA, VDAC2, RBM41, C12orf43, PRDX5, ANGPT2, TICAM1, GLA, P3H3, XPOT, NUP214, IFNAR1, SEL1L, MAP7D1, PTGES2, GGH, IL1B, TGFB1, HOOK1, TMUB1, IL2RA, POLA2, CIT, KIF2B, VWF, GLT8D1, TNNI3, CYB5R3, SAA1, SRPK3, CD14, RPAP1, NGLY1, TLE1, TXNDC11, TCF12, MGAT1, IL2, ERO1A, SPTLC1, PRKAR2B, GGCX, PLA2G7, GZMA, MFGE8, DPY19L2, AXL, EXOSC2, PRKAR2A, LLPH, CCR9, ABCB11, TXNDC16, RAB13, G3BP1, ATG9A, TMEM41B, CAMSAP1, SCCPDH, PRRC2B, TMBIM6, PCNT, NUP88, FASTKD5, EXOSC8, ITPR3, SIRT5, MEPCE, NUP133, PLAT, SIGLEC1, LGALS9, NDE1, PDIA6, TM2D3, FMR1, ADAMTS1, AASDHPPT, PABPC1, MOV10, IFNL2, KIT, XPO5, KIF7, MTCH1, ALDH18A1, MTOR, CNBP, DDX21, CUL2, TBCA, METTL3, HS6ST2, RPN2, LMAN2L, C1orf50, SPP1, CENPF, PPIB, RRP9, RFWD3, FAM8A1, HSPA4L, STING1, TTC13, MRM3, PPT1, FBN2, HK3, NOL10, UMPS, URB1, NUTF2, EXOC5, MSH6, GOLGA7, STOML2, DCTN1, ZYG11B, IFNA2, ACTN2, LZTFL1, ATP13A3, CALCA, IRF3, NPC2, UGGT2, CCL3, AGT, CDK12, EIF2B1, PITRM1, CCL4, CMAS, RAB10, SPART, ATP5MG, CNTRL, RBX1, HECTD1, MDN1, YIF1A, CNNM3, NARS2, HMOX1, NDUFAF2

Column: Table_9.xlsx-Sheet2-rev_homo
Caption: Click here for additional data file
Genes (9): MDM2, NUF2, PLP2, PRRC2A, APP, FUT1, CD40, TP53, AIF1

Column: Table_5.xlsx-Sheet1-Symbol
Caption: Click here for additional data file
Genes (34): NEFL, ACE, HIF1A, IL4, CRP, GC, SFTPD, CST3, LDHA, GOT1, IL10, AGTR2, NPPB, IFITM3, SDC1, ANGPT2, CXCL10, HLA-C, ACE2, TNNI3, ALB, ABO, IL6, AGT, HBA1, MTHFR, EGFR, F3, TMPRSS2, TLR4, IL1B, IL2RA, HLA-A, SIGLEC1
